Paper: PMC7700498
Source: Rummagene, which extracts columns of genes from supplementary tables. Genes are given as human symbols even where the study used another organism, and not in the table's order.

Column: cancers-12-03485.nxml--Protein
Caption: of expression is presented as a heat map based on the results presented in **Table 1**  Production of cytokines and chemokines in the cell culture supernatants of BMDMs polarized in the presence or absence of calcitriolG-CSFGM-CSFIFN-γIL-1RAIL-10IL-27CXCL10CXCL11CXCL1CCL12CXCL9CCL3CCL4CXCL2CCL5CXCL12TIMP-1TNF-α
Genes (12): CCL3, CCL4, CCL5, CXCL1, CXCL10, CXCL11, CXCL12, CXCL2, CXCL9, IL10, IL27, TIMP1
